Gene lists read by software from the paper's tables and supplementary files (Rummagene). Names were converted to human gene symbols, whatever the organism studied; row order is not kept.

Genes (22): MGAT1 UGGT1 NGLY1 C1GALT1 PREB MAN1B1 MGAT2 PGAP1 MOGS YOD1 GCNT1 MGAT4B MAN1C1 MAN2A2 MGAT3 MAN1A1 FUT8 MGAT5 MGAT4C GANAB ST3GAL3 GBF1
Column: 41467_2019_13867_MOESM3_ESM.xlsx-Secretory_Reactions_Chinese_ha-Reaction_catalyzed_by; 41467_2019_13867_MOESM3_ESM.xlsx-Secretory_Reactions_Mouse-Reaction_catalyzed_by; 41467_2019_13867_MOESM3_ESM.xlsx-Secretory_Reactions_Human-Reaction_catalyzed_by
Caption: and membrane proteins in mammalian cells (i.e., human, mouse, and Chinese hamster). This included 26**1**  Supplementary Data 1

Genes (233): EDEM3 RAB8B GALNT5 AP3B1 DOLK COPB2 NPLOC4 DPM3 SAR1B C1GALT1C1 DDOST EXOC7 AP3S1 SEC62 SSR1 PIGS EXOC1 AP3B2 UBE2E2 SEC11A GALNT3 PIGH DPAGT1 SEC22B RAB6B GALNT4 BAG6 MGAT5 UBE4B PIGK TRAPPC5 ALG13 PIGQ SYVN1 AP3S2 SSR4 PIGO UBA1 PIGG GBF1 UGGT1 GALNT13 RAD23A SIAH1 COPA UBE2G1 B3GALT1 PIGL C1GALT1 DPM2 STT3B SEC23A OS9 B3GALT2 ARCN1 STX6 STX16 AP3M1 NSF UBE2G2 ALG10B AP1M1 GALNT2 ALG12 SEC61B MGAT3 SEC31A PIGA DERL1 SRP19 RFT1 SSR3 CANX NAPA EDEM1 PIGW B4GALT2 RAB1A ALG5 UBE2J2 AP1B1 STX7 SERP1 HSP90B1 TRAM1 TRAPPC2 ERLEC1 CLTC EXOC8 SKP1 SRP72 GOSR1 MAN1C1 ALG9 GGA2 B4GALT1 PIGC CLTA FUT8 ALG1 PIGT EDEM2 B4GALT3 ERO1A SRP54 SRP14 STX1B SPCS3 UBE2D3 PIGM SSR2 MPPE1 STT3A SEC63 GET3 STX4 EXOC6B EXOC4 EXOC5 YOD1 PGAP1 ALG6 SRPRB HYOU1 COPZ1 PIGZ ALG8 SPCS2 PIGN GGA3 GANAB ST3GAL3 PRKN SEC61G PIGF STX18 GALNT8 SEL1L CALR CUL1 COPZ2 UFD1 DAD1 SRPRA USE1 SEC16A STX5 SEC24A TRAPPC1 DPM1 ATXN3 GALNT1 MGAT4B GALNT7 ERO1B PREB RPN2 LMAN2 POMT1 DERL3 COPE ARF1 EXOC3 SIAH2 TRAPPC6B STUB1 GET1 P4HB ALG3 TRAPPC3 UBA5 ALG2 GALNT10 PIGV UGGT2 BCAP31 SIL1 DNAJC1 GALNT16 PIGP STX19 DOLPP1 RRBP1 AP3M2 GGA1 TRAPPC4 MGAT4C STX12 SEC16B AP3D1 SRP68 MGAT2 UBA7 EXOC2 COPG1 GALNT6 RNF5 GPAA1 LMAN1L COPB1 MAN1B1 PIGX AP1S1 RPN1 AP1S2 SEC13 BET1 MAN1A1 SPCS1 PIGU ALG14 PIGY MOGS VCP SELENOS CLTB SEC61A1 B3GALT5 GALNT11 ALG11 GCNT1 STX8 MAN2A2 GALNT9 STX11 POMT2 MGAT1 SEC11C TRAPPC9 TRAPPC6A AP1G1 PIGB NGLY1
Column: 41467_2019_13867_MOESM3_ESM.xlsx-Components_Chinese_hamster-Standard_Gene_Name
Caption: and membrane proteins in mammalian cells (i.e., human, mouse, and Chinese hamster). This included 26**1**  Supplementary Data 1

Genes (247): PSMA2 DPM3 AP3B2 SEC11C HSP90B1 BCAP31 B3GALT5 STT3B MGAT5 MAN1C1 DPAGT1 EXOC1 DERL3 EXOC7 DPM2 FUT8 B4GALT2 ALG2 MAN1B1 SIAH1 USE1 PSMB4 PIGU NPLOC4 PSMA1 GALNT3 PIGP TRAM1 PSMB8 AP3M2 PSMB6 NSF TRAPPC6B COPA P4HB UGGT2 PSMB7 GET1 ERLEC1 SEC61G GALNT2 SEC16A LMAN2 PSMB11 STX4 ALG3 ARF1 EXOC3 GALNT7 NGLY1 DNAJC1 RNF5 PIGZ SKP1 AP1G1 PIGH GALNT4 SSR1 UBE2G1 OS9 STX16 GALNT6 TRAPPC4 SSR4 CALR ERO1B SRP72 SEC61A1 GGA2 PSMB9 RRBP1 AP1B1 TRAPPC2 COPB2 SRPRA RFT1 EXOC6B GALNT10 STX12 MGAT4C GGA1 SRP54 COPG1 TRAPPC5 VCP PIGX PIGO PIGV SRP68 PIGC PSMB5 NAPA AP3M1 SPCS1 PIGW CLTC TRAPPC3 SYVN1 PIGQ CLTB GET3 TRAPPC6A DAD1 PGAP1 PIGS POMT1 AP3B1 SEL1L UBE2J2 ATXN3 PIGT PSMA8 COPZ1 STT3A UBA1 RPN2 COPB1 EXOC4 UBE4B SSR3 PIGA GALNT17 GGA3 AP3S2 SEC24A ALG12 PIGL STX18 STX11 GALNT9 GALNT13 STX8 RAB8B SRP19 SAR1B UBE2G2 EXOC2 HYOU1 RAD23A UBE2D3 MAN1A1 EDEM2 AP3D1 GANAB SEC13 ST3GAL3 MGAT3 PIGY UFD1 ALG9 ALG1 EDEM1 GCNT1 PIGB PSMA4 SRP14 ALG13 AP1S2 AP1M1 SIAH2 YOD1 SEC23A UBA5 MAN2A2 CUL1 PSMB1 SSR2 ALG10B PSMA7 PSMB10 BET1 MPPE1 SEC22B EDEM3 DDOST ALG5 GALNT5 EXOC8 MOGS PSMA5 MGAT1 COPE PRKN SEC61B UGGT1 GALNT1 EXOC5 SPCS3 GBF1 C1GALT1 ALG6 PIGG PSMB3 SELENOS LMAN1L GOSR1 COPZ2 CLTA SPCS2 MGAT2 RAB6B ERO1A C1GALT1C1 B3GALT2 STX6 UBA7 BAG6 PIGF RAB1A PREB MGAT4B AP3S1 SEC16B STX19 GPAA1 PIGK PIGN SRPRB STX5 SEC11A DOLPP1 UBE2E2 SIL1 TRAPPC1 STX7 PSMA3 GALNT11 PSMB2 SERP1 POMT2 AP1S1 ALG8 ARCN1 SEC62 DOLK SEC31A RPN1 DERL1 B3GALT1 CANX ALG14 STX1B B4GALT1 PIGM SEC63 ALG11 DPM1
Column: 41467_2019_13867_MOESM3_ESM.xlsx-Components_Mouse-Standard_Gene_Name
Caption: and membrane proteins in mammalian cells (i.e., human, mouse, and Chinese hamster). This included 26**1**  Supplementary Data 1

Genes (248): ALG3 ERO1B GALNT6 RPN1 ERO1A COPB1 GGA2 RRBP1 ARCN1 MOGS ALG11 GET1 STX18 MGAT4B MGAT2 SRP14 TRAPPC6A CLTC C1GALT1 PIGM B3GALT2 UGGT2 STX6 SRP54 SIAH2 PSMB11 USE1 SRPRB STX11 C1GALT1C1 BCAP31 P4HB POMT1 PREB PSMA5 GALNT3 YOD1 DPM2 EXOC4 SEC62 GANAB TRAPPC3 PIGO PIGN PIGA SRP19 COPE TRAPPC4 SYVN1 EXOC3 SEL1L SEC22B MGAT5 STX5 PIGS B4GALT2 HSP90B1 PIGY CUL1 PIGT DDOST DAD1 ERLEC1 POMT2 PIGK BAG6 SRP72 NAPA GET3 EXOC2 STX4 ALG1 UBE2J2 GALNT5 PSMB10 MAN1B1 AP1M1 RFT1 GALNT13 PIGQ PIGZ EXOC5 STX8 SERP1 MGAT4C PIGB GOSR1 CLTB GALNT11 GALNT8 STX19 SSR2 COPA ARF1 AP3S2 PRKN LMAN1L SEC13 AP3B2 STX12 AP3S1 ALG2 EDEM3 DOLPP1 EXOC8 ST3GAL3 PGAP1 RAB6B GGA1 OS9 PIGC SEC16A SSR4 UGGT1 AP1G1 NPLOC4 PSMA2 SSR1 EXOC1 PSMB1 AP3M1 SEC31A GALNT10 TRAPPC2 RAD23A PSMB5 DERL1 PSMB3 TRAPPC1 UBA7 STX16 ALG13 TRAM1 UBE2D3 ALG14 UBE2G1 PSMA3 UFD1 DPM1 AP3D1 RNF5 MGAT3 ALG6 SEC63 B3GALT1 SPCS2 PSMB4 NGLY1 PIGP GALNT9 EDEM1 PSMB2 SEC11C GALNT4 DOLK BET1 ALG10B B3GALT5 COPZ2 NSF SEC23A UBA5 GGA3 CLTA B4GALT1 PIGG SKP1 PSMA7 DERL3 AP3M2 SEC11A PIGF DNAJC1 COPG1 DPAGT1 TRAPPC5 RAB8B PSMA1 STT3A EXOC6B UBE2E2 SIAH1 UBA1 SEC61G AP1S1 AP3B1 SRP68 UBE2G2 AP1S2 MAN1C1 SAR1B PSMB8 SRPRA SSR3 SEC16B MAN2A2 TRAPPC6B GALNT2 CALR MAN1A1 LMAN2 RPN2 AP1B1 ALG12 RAB1A ALG9 GBF1 STT3B STX1B FUT8 SEC61B PSMB7 MPPE1 GPAA1 PIGW CANX GALNT1 SEC61A1 ATXN3 EXOC7 PSMA8 STX7 COPZ1 ALG8 PSMB6 COPB2 SPCS3 GALNT17 VCP HYOU1 SIL1 PIGX UBE4B SELENOS PIGL SPCS1 GCNT1 EDEM2 PIGH GALNT7 PIGV MGAT1 PSMB9 PSMA4 PIGU ALG5 SEC24A DPM3
Column: 41467_2019_13867_MOESM3_ESM.xlsx-Components_Human-Standard_Gene_Name
Caption: and membrane proteins in mammalian cells (i.e., human, mouse, and Chinese hamster). This included 26**1**  Supplementary Data 1

Genes (5): IFNB1 BMP2 BMP7 EPO F8
Column: 41467_2019_Article_13867.nxml--Protein_name
Caption: five representative biotherapeutics produced in CHO cells are shown for comparison purposes (see Table **1**)  Protein-specific information matrix of biotherapeutics secreted in eight iCHO2048s modelsIFNB1EPOBMP2BMP7tPAEtanerceptaRituximabbF8

Paper: PMC6940358
